Paper: PMC11979277
Source: Rummagene, which extracts columns of genes from supplementary tables. Genes are given as human symbols even where the study used another organism, and not in the table's order.

Column: Table1.xlsx-S1_primers-Target
Genes (13): ACTA2, ACTB, APOD, COL10A1, CREB5, DUSP5, HMGA1, MACROD2, MET, PTGDS, S100A2, SLC3A2, SPRR1B

Column: Table1.xlsx-S2_sc_disulfidptosis_markers-Gene
Genes (79): ACTG1, ADGRF1, AHR, ANKRD11, ANXA1, ARF1, ATF4, BAG3, CCL20, CD55, CEBPG, CLDN4, COL6A1, CREB5, CXCL8, DDIT3, DUSP5, EIF1, EPS8, FTH1, FTL, G0S2, GFPT1, GPRC5A, GULP1, HERPUD1, HMGA1, HS3ST1, HSP90AB1, HSPA1B, HSPA5, HSPD1, HSPH1, ISG20, ITGA2, ITGB4, JUND, KCNK1, KLK10, KLK11, KLK6, KRT23, LAMB3, LAMC2, LMO7, LY6D, MACROD2, MALL, MET, MRPL18, MSLN, MTHFD2, MUC5AC, MXD1, NRP2, NUPR1, PEG10, PFDN2, PLAUR, RDH10, RND3, S100A2, SAMD9, SAT1, SLC1A5, SLC3A2, SLC7A11, SMS, SOX4, SPRR1B, SPRR3, SQSTM1, TFPI2, TMBIM1, TMEM106B, TRIB3, TXNRD1, USP53, ZFAND2A

Column: Table1.xlsx-S5_Univ_cox_DPGs-Gene
Genes (62): ACTG1, AHR, ANKRD11, ANXA1, ATF4, BAG3, CCL20, CD55, CLDN4, COL6A1, CREB5, DUSP5, EPS8, FTH1, FTL, GFPT1, GPRC5A, HERPUD1, HMGA1, HS3ST1, HSPD1, HSPH1, ISG20, ITGA2, ITGB4, JUND, KCNK1, KLK10, KLK6, KRT23, LAMB3, LAMC2, LMO7, LY6D, MACROD2, MALL, MET, MSLN, MTHFD2, MXD1, NRP2, NUPR1, PFDN2, PLAUR, RDH10, RND3, S100A2, SAMD9, SAT1, SLC1A5, SLC3A2, SLC7A11, SMS, SOX4, SPRR1B, SPRR3, TFPI2, TMEM106B, TRIB3, TXNRD1, USP53, ZFAND2A

Column: Table1.xlsx-S6_model_coefficient-Gene
Genes (8): CREB5, DUSP5, HMGA1, MACROD2, MET, S100A2, SLC3A2, SPRR1B

Column: Table1.xlsx-S10_Interactions_myCAF_T-ligand
Genes (74): AGRN, ANGPTL2, APP, CADM1, CD46, CD99, CDH1, CEACAM1, CEACAM5, CEACAM6, CLDN1, CLDN3, CNTN1, COL1A1, COL1A2, COL4A1, COL4A2, COL6A1, COL6A2, COL6A3, COMP, CXCL12, DSC2, EDN1, EFNA1, EFNA5, EFNB1, EFNB2, F11R, FGF7, FN1, GAS6, GDF15, GJA1, HSPG2, IGF2, IGFBP3, INS, JAG1, JAM3, KLK6, LAMA2, LAMA3, LAMA4, LAMA5, LAMB1, LAMB2, LAMB3, LAMC1, LAMC2, LGALS9, MDK, MIF, MPZL1, NAMPT, NTN4, OCLN, PDGFA, PDGFC, PLAU, POSTN, PPIA, PROS1, PRSS1, PRSS3, SPP1, TGFA, TGFB1, TGFB3, THBS1, THBS2, TNFSF12, WNT2, WNT5A

Column: Table1.xlsx-S10_Interactions_myCAF_T-receptor
Genes (52): AXL, BSG, CADM1, CD44, CD47, CD74, CD99, CDH1, CEACAM1, CEACAM5, CEACAM6, CLDN1, CLDN3, CXCR4, DAG1, DSG2, EDNRA, EGFR, EPHA2, EPHB4, F11R, F2R, F2RL1, FGFR1, FZD1, FZD5, GJA1, IGF1R, INSR, JAG1, JAM3, LRP1, MPZL1, NOTCH2, NOTCH3, NUCLEOLIN, OCLN, P4HB, PDGFRA, PDGFRB, PLAUR, PTGER2, RORA, SDC1, SDC2, SDC4, SORL1, TGFBR2, TMEM219, TNFRSF12A, TNFRSF21, UNC5B

Column: Table1.xlsx-S11_A_markers_H_L_DPS_niches-Gene
Genes (2285): A4GNT, AADAC, ABAT, ABCA1, ABCA13, ABCA5, ABCC3, ABCC6, ABCC8, ABCG1, ABHD14B, ABHD17C, ABI3BP, ABLIM1, ABLIM3, ABR, ABRACL, ACAA1, ACACB, ACADL, ACADVL, ACAT1, ACBD4, ACKR1, ACO1, ACOX3, ACP3, ACP5, ACSL1, ACSM3, ACSS1, ACTA2, ACTG2, ACTR3, ACTR3C, ACYP2, ADAM12, ADAM17, ADAM19, ADAM22, ADAM33, ADAM8, ADAM9, ADAMTS1, ADAMTS12, ADAMTS2, ADAMTS4, ADAMTS9, ADAMTSL2, ADAMTSL3, ADAMTSL4, ADCY4, ADCY7, ADCY9, ADCYAP1, ADGRE5, ADGRF1, ADGRF5, ADGRG1, ADGRG7, ADGRL2, ADH1C, ADHFE1, ADIRF, ADM, ADORA1, ADORA3, ADRA2A, ADTRP, AEBP1, AFMID, AGA, AGFG1, AGFG2, AGPAT2, AGPAT4, AGR2, AGT, AHCYL2, AHNAK2, AHR, AIF1, AJUBA, AK4, AKAP12, AKAP7, AKIRIN1, AKT1S1, ALAD, ALB, ALDH1A1, ALDH1A3, ALDH1B1, ALDH1L2, ALDH3A2, ALDH6A1, ALDOB, ALDOC, ALG5, ALKAL2, ALKBH7, ALOX5, ALOX5AP, AMBP, AMIGO2, AMN, AMPD2, AMPH, AMT, ANAPC16, ANG, ANGEL1, ANGPTL4, ANK3, ANKH, ANKLE2, ANKRD40CL, ANKRD54, ANO1, ANOS1, ANPEP, ANTXR1, ANTXR2, ANXA1, ANXA10, ANXA2, ANXA4, ANXA9, AOC1, AOX1, AP2M1, AP2S1, APBB1IP, APLP2, APOBEC2, APOBR, APOC1, APOC2, APOE, APPL1, AQP1, AQP3, AQP8, AQP9, ARFGAP3, ARHGAP26, ARHGAP30, ARHGAP9, ARHGDIB, ARHGDIG, ARHGEF3, ARHGEF40, ARID5A, ARL14, ARL4C, ARL5A, ARPC1B, ARPC2, ARPC4, ARPC5, ARPIN, ARRB2, ARSL, ART3, ASAP1, ATF3, ATF5, ATF7IP2, ATG2B, ATOSA, ATP10A, ATP10B, ATP13A4, ATP1A1, ATP1B1, ATP2A3, ATP2B4, ATP5F1A, ATP5F1D, ATP5IF1, ATP6AP2, ATP6V1B2, ATP7B, ATP8B1, ATRNL1, ATXN1, ATXN7, AUH, AURKAIP1, AXL, AZGP1, AZIN2, B3GALNT2, B3GALT5, B3GNT3, B3GNT5, B9D1, BACE1, BAZ1A, BBS1, BCAM, BCAR1, BCAS1, BCAT1, BCAT2, BCL10, BCL2A1, BCL2L15, BCL7A, BEGAIN, BEND7, BEX3, BEX5, BGN, BHLHA15, BHLHE40, BHLHE41, BICC1, BICD1, BICDL2, BID, BIRC7, BKGD, BLCAP, BMF, BMP1, BMP2K, BMP8A, BMPR2, BNIP3L, BNIP5, BPIFB1, BRSK2, BSPRY, BTBD3, BTG2, BTK, BTNL9, C11orf24, C11orf52, C12orf57, C16orf89, C19orf33, C1QA, C1QB, C1QC, C1QTNF3, C1orf115, C1orf162, C1orf198, C2, C2orf72, C3, C3orf52, C4BPA, C5AR1, C5AR2, C5orf46, C6, C7, CA2, CA4, CACHD1, CALCRL, CALD1, CALHM2, CALM1, CALU, CAMK1, CAMK2N1, CAMK2N2, CAMSAP3, CAPG, CAPN2, CAPN5, CAPN6, CAPN8, CAPZB, CARD11, CARD16, CASKIN2, CATSPERB, CAVIN1, CAVIN2, CBFA2T3, CBR4, CBX5, CCDC141, CCDC183, CCDC186, CCDC198, CCDC6, CCDC68, CCDC69, CCDC8, CCDC80, CCDC85C, CCDC88A, CCDC88B, CCDC9, CCDC9B, CCL14, CCL15, CCL17, CCL18, CCL19, CCL20, CCL23, CCL24, CCL28, CCL4, CCL7, CCN1, CCN2, CCN4, CCNC, CCNG1, CCNY, CCPG1, CCR1, CD109, CD14, CD163, CD164, CD180, CD248, CD276, CD300A, CD320, CD33, CD34, CD37, CD44, CD52, CD53, CD55, CD58, CD68, CD79A, CD80, CD84, CD86, CD9, CD93, CD96, CDC14C, CDC42BPG, CDC42EP1, CDC42EP5, CDCA7, CDCA7L, CDH11, CDH17, CDH2, CDH3, CDH5, CDHR2, CDHR5, CDKN1A, CDKN2B, CEACAM1, CEACAM5, CEACAM7, CEBPA, CEBPD, CEL, CELA2B, CELA3A, CELF2, CELSR1, CEMIP, CERCAM, CERS2, CERS4, CFAP221, CFAP68, CFAP70, CFB, CFH, CFI, CFTR, CGN, CGNL1, CGREF1, CH25H, CHCHD5, CHDH, CHFR, CHGA, CHGB, CHI3L1, CHID1, CHIT1, CHKA, CHLSN, CHMP1B, CHPF, CHRDL2, CHST11, CIRBP, CITED4, CKAP4, CKLF, CLCA1, CLDN1, CLDN11, CLDN18, CLDN2, CLDN3, CLDN4, CLDN5, CLEC11A, CLEC14A, CLEC2B, CLEC4A, CLEC7A, CLIC3, CLIC4, CLIP4, CLMN, CLPS, CLPSL1, CLU, CLUH, CMTM1, CMTM3, CMTM8, CNN1, CNN2, CNNM3, CNNM4, CNOT7, COBLL1, COL10A1, COL11A1, COL12A1, COL15A1, COL16A1, COL17A1, COL18A1, COL1A1, COL1A2, COL27A1, COL3A1, COL4A1, COL4A2, COL5A1, COL5A2, COL6A2, COL8A1, COL8A2, COL9A2, COLEC11, COLEC12, COLGALT1, COMTD1, COPZ1, COPZ2, COQ4, COQ8A, CORIN, CORO1C, COTL1, COX15, COX6B2, COXFA4L3, CP, CPA1, CPA2, CPA4, CPA6, CPB1, CPLX1, CPM, CPNE3, CPNE7, CPXM2, CPZ, CR1, CRACD, CRACR2B, CRAT, CREM, CRIP1, CRISP3, CRISPLD2, CRP, CRYBG2, CSDC2, CSF1R, CSF2RA, CSF2RB, CSF3R, CSK, CST1, CST3, CST4, CSTA, CSTB, CTBS, CTHRC1, CTNNAL1, CTNND2, CTRC, CTRL, CTSA, CTSB, CTSD, CTSE, CTSL, CTSS, CTSZ, CTTNBP2, CTTNBP2NL, CUZD1, CX3CL1, CXCL12, CXCL14, CXCL16, CXCL2, CXCL5, CXCL8, CXCR4, CXCR6, CXXC1, CYB561, CYB5D2, CYBB, CYP1B1, CYP27A1, CYP2B6, CYP2S1, CYP3A5, CYP4V2, CYRIB, CYTH1, CYTH2, CYTH3, CYTH4, CYTIP, CYYR1, DAB2IP, DACT3, DAG1, DAPK3, DBNDD1, DCAF11, DCBLD2, DCDC2, DCLK2, DCN, DDIT4, DDR2, DDRGK1, DEDD2, DEFB1, DEGS1, DEPP1, DEPTOR, DHCR7, DHRS9, DIO2, DIPK1A, DIPK1B, DKK2, DKK3, DLG3, DLL1, DLL4, DMBT1, DMD, DMKN, DMTN, DMXL2, DNAH7, DNAJA4, DNAJB9, DNAJC1, DNAJC12, DNASE1, DNM2, DNPH1, DNTTIP1, DOC2B, DOCK10, DOCK11, DOCK2, DOCK8, DOK2, DOP1B, DPEP1, DPM3, DPT, DPYSL3, DQX1, DRC8, DSP, DTNA, DUSP1, DUSP10, DUSP4, DYM, DYNC2I2, DYNLT3, DYRK2, DZIP1, EBF4, EBPL, ECE1, ECHDC3, ECI1, ECSIT, EDF1, EDIL3, EDN1, EDNRA, EDNRB, EDRF1, EEF1A2, EEF2, EEF2K, EEIG1, EEIG2, EFEMP1, EFHD1, EFHD2, EFNA2, EFNB1, EGFL7, EGLN3, EGR1, EGR2, EGR3, EHBP1L1, EHD1, EHF, EI24, EIF1AX, EIF2A, EIF2AK3, EIF3A, EIF3D, EIF3G, EIF3L, EIF4EBP1, ELAPOR1, ELF4, ELMO1, ELN, ELOVL1, ELOVL5, ELOVL7, EMC9, EMID1, EMILIN1, EMILIN2, EMP1, EMP3, ENC1, ENKD1, ENO1, ENO2, ENTPD1, ENTREP2, EPAS1, EPB41L3, EPB41L4B, EPB41L5, EPCIP, EPHA10, EPHA2, EPHA3, EPHB2, EPHB3, EPHB4, EPHB6, EPHX1, EPHX2, EPN2, EPOR, EPPK1, EPS8, EPS8L1, EPS8L3, EPSTI1, ERICH5, ERN2, ERO1A, ERO1B, ERP27, ERP29, ESAM, ESRP1, ESYT2, ETFRF1, ETHE1, ETNK2, ETS2, ETV1, ETV6, EVI2A, EVI2B, EVL, EVPL, EXOC3L2, EXOC4, F11, F3, FA2H, FAAH, FAAH2, FABP1, FAIM, FAM110C, FAM114A1, FAM120C, FAM149A, FAM162A, FAM171A1, FAM174B, FAM221A, FAM240C, FAM24B, FAM3B, FAM3D, FANCC, FAP, FARP1, FASN, FBLN1, FBLN2, FBLN5, FBN1, FBP1, FBXL22, FBXO16, FBXO2, FBXO21, FBXO32, FBXW12, FCER1A, FCER1G, FCGBP, FCGR1A, FCGR2A, FCGR2B, FDFT1, FERMT3, FGA, FGD5, FGFR1, FGFR2, FGFR3, FGFR4, FGFRL1, FGG, FGR, FHIP1A, FHL2, FHL3, FIBIN, FITM1, FJX1, FKBP10, FKBP11, FLNA, FLNC, FLRT2, FLT3, FLVCR2, FMC1, FMN1, FMNL1, FMNL3, FMO5, FN1, FN3K, FNDC1, FOSB, FOSL2, FOXA2, FPR3, FRAS1, FSTL1, FURIN, FUT1, FUT2, FUT3, FXYD2, FXYD3, FXYD5, FYB1, FYN, FZD1, FZD4, G0S2, GADD45A, GADD45B, GADD45G, GAL3ST4, GALNT1, GALNT2, GAMT, GAS2, GAS2L3, GAS7, GATA6, GATM, GC, GCAT, GCHFR, GCNT3, GDAP1, GDF15, GDPD5, GFPT2, GGT6, GGT7, GGTLC3, GJA4, GJB1, GJB2, GJB3, GJB4, GLIPR1, GLIPR2, GLRX, GLS, GLS2, GLUL, GM2A, GMNN, GMPR, GNA15, GNAI2, GNB4, GNG12, GNG5, GNG7, GNS, GOLGA4, GOLGA7B, GOLM1, GP2, GPBAR1, GPC3, GPC6, GPCPD1, GPHA2, GPNMB, GPR132, GPR137B, GPR153, GPR155, GPR183, GPR35, GPR4, GPR84, GPRC5A, GPRC5B, GPRIN3, GPSM3, GPT2, GPX3, GPX4, GPX8, GRAMD1A, GRB10, GRB14, GRB2, GRB7, GREM1, GRHL2, GRHPR, GRIN2D, GRINA, GRN, GRP, GRPR, GSDMB, GSDME, GSKIP, GSTA4, GSTZ1, GTF2IRD2, GTF3C5, GTPBP6, GUCA1C, GXYLT2, GZMB, H1-10, H1-4, H4C3, HAAO, HABP2, HAND2, HAVCR1, HAVCR2, HBA2, HCFC1R1, HCK, HDAC11, HDHD2, HDHD3, HDLBP, HEBP1, HEPH, HEYL, HGD, HHEX, HIBADH, HID1, HIGD1B, HIP1R, HIVEP3, HK2, HLA-DMB, HLA-DPA1, HLA-DQA1, HLA-DRA, HMCN1, HMGCS2, HMOX1, HNF1B, HNRNPR, HOGA1, HOMER2, HOOK1, HOPX, HOXB2, HOXB3, HOXB6, HPCAL1, HPN, HPS5, HS3ST1, HS3ST2, HSD11B1, HSD17B8, HTRA1, HYAL1, HYAL2, HYI, ICA1, ICAM1, ID1, ID3, IDH2, IDNK, IDS, IER3, IFFO2, IFI16, IFI27, IFI30, IFI6, IFITM10, IFNGR1, IFNGR2, IFRD2, IFT20, IFT57, IFT74, IGBP1, IGFBP2, IGFBP3, IGFBP4, IGFBP5, IGFBP7, IGFL2, IGFN1, IGSF6, IGSF9B, IL10RA, IL11, IL15RA, IL1B, IL1RAP, IL1RN, IL22RA1, IL2RG, IL32, IL4I1, IL6ST, IL7R, IMMP2L, IMPA2, IMPDH2, INAFM1, INAVA, INF2, INHBA, INMT, INPP4B, INS, INSC, INSR, IPO5, IQCK, IRAG1, IRAK1, IRAK3, IRF8, ISG15, ISLR, ISLR2, ISM1, ITGA11, ITGA2, ITGA5, ITGA9, ITGAM, ITGAV, ITGAX, ITGB1, ITGB1BP1, ITGB2, ITGB3, ITGB4, ITGB5, ITGB7, ITGBL1, ITIH5, ITLN1, ITPKC, ITPR2, ITPRID2, IVD, IYD, IZUMO4, JADE1, JAG2, JAGN1, JAML, JCHAIN, JMY, JOSD1, JPT1, JUNB, JUP, KANK4, KAT6B, KCNAB2, KCNC3, KCND3, KCNJ15, KCNJ16, KCNJ5, KCNJ8, KCNK1, KCNK3, KCNK5, KCNMB1, KCNQ1, KCTD10, KCTD11, KCTD14, KCTD20, KCTD3, KDF1, KDR, KIAA0930, KIAA1143, KIAA1958, KIF12, KIF13A, KIF1A, KIF21A, KIF26B, KIFC3, KIRREL2, KLB, KLF15, KLF4, KLF5, KLF6, KLF9, KLHDC2, KLHL25, KLHL6, KLK1, KLK10, KLK11, KLK6, KLK7, KRAS, KRT23, KRTCAP3, KSR1, KYNU, L3MBTL4, LAIR1, LAMA3, LAMA4, LAMA5, LAMB3, LAMC2, LAMC3, LAPTM5, LARGE2, LARP1B, LAT2, LAYN, LBH, LCMT1, LCN2, LCP1, LCP2, LDLR, LDLRAP1, LEF1, LETMD1, LGALS1, LGALS2, LGALS3, LGALS4, LGMN, LGR4, LHFPL2, LIF, LIFR, LILRA5, LIMA1, LIMS1, LIMS2, LIPA, LIPH, LITAF, LMAN2, LMCD1, LMNA, LMO3, LMO7, LMOD1, LNX2, LOX, LOXL1, LOXL2, LPAR3, LPCAT2, LPIN2, LPL, LPXN, LRCH1, LRFN4, LRG1, LRIG1, LRMDA, LRRC25, LRRC32, LRRC47, LRRC75B, LSP1, LSR, LST1, LTA4H, LTBP1, LTBP3, LTF, LUM, LURAP1L, LXN, LY6E, LY6K, LY86, LY96, LYPD6, LYPLAL1, LZTS3, MACO1, MACROD1, MACROH2A1, MAF, MAFB, MAFK, MAGED2, MAGI1, MALL, MAMDC2, MAN1A1, MAOA, MAP1A, MAP3K21, MAP3K8, MAP7, MAP7D1, MAPK15, MAPK8IP1, MAPK9, MARCKSL1, MARCO, MARVELD1, MARVELD2, MAST2, MAST4, MAT1A, MATN2, MATN3, MAVS, MBNL1, MCCC1, MCEMP1, MCF2L, MCTP1, ME3, MECOM, MEGF6, MEIS1, MEIS2, METRNL, MFAP2, MFAP4, MFAP5, MFGE8, MFSD1, MFSD12, MFSD2A, MGAM2, MGLL, MGMT, MGP, MGST1, MIA, MICAL1, MICAL2, MICU3, MID1IP1, MIF, MINDY1, MINDY2, MKNK1, MKX, MLLT6, MLPH, MMADHC, MMD, MME, MMP11, MMP12, MMP14, MMP15, MMP19, MMP2, MMP28, MMP3, MMP8, MMP9, MMRN2, MNDA, MNMIP1, MNX1, MOB1A, MOCS1, MOGAT2, MPP7, MPST, MRAS, MRC1, MRC2, MRFAP1L1, MROH6, MRTFB, MS4A4A, MS4A7, MSLN, MSMO1, MSR1, MSRB1, MSRB3, MT1E, MT1F, MT1G, MT1X, MT2A, MTA3, MTERF2, MTHFD1L, MTMR11, MTMR12, MTURN, MTUS1, MTUS2, MUC13, MUC17, MUC5AC, MUC5B, MUC6, MUCL3, MXD1, MXI1, MXRA7, MXRA8, MYADM, MYBBP1A, MYBL2, MYBPC1, MYC, MYEF2, MYH10, MYH14, MYH9, MYL12A, MYL9, MYLK, MYLK2, MYO10, MYO1B, MYO1E, MYO1F, MYO1G, MYO5C, MYO9B, MYOF, MYOM1, MYORG, MYRIP, N4BP1, NAA16, NABP1, NALF1, NAV2, NBL1, NCF2, NCF4, NCKAP1L, NCKAP5L, NCMAP, NCOR2, NCS1, NDNF, NDRG1, NDRG2, NDUFB11, NDUFC1, NEBL, NECTIN2, NECTIN4, NEDD4L, NEDD9, NET1, NEURL1, NEURL1B, NEURL3, NEXN, NFATC1, NFIA, NFIB, NFIC, NFKBIE, NGFR, NHERF4, NIBAN1, NIBAN2, NIBAN3, NID1, NINJ2, NKD1, NKD2, NKX6-1, NKX6-2, NLE1, NLRP1, NLRP3, NMB, NMRAL1, NMRK1, NNMT, NOG, NOP10, NOSIP, NOSTRIN, NOTCH4, NOX4, NOXO1, NPAS3, NPC1, NPC1L1, NPDC1, NPHS1, NPIPB13, NPIPB3, NPL, NPNT, NPR3, NPSR1, NPTN, NPTX1, NQO1, NR0B2, NR1H3, NR1I2, NR3C2, NR4A3, NR5A2, NR6A1, NRARP, NRCAM, NRG4, NRP2, NSD3, NSMCE4A, NSUN6, NT5DC2, NTN4, NTRK2, NUAK1, NUCB2, NUCLEOLIN, NUDT14, NUDT9, NUPR1, NXF3, NXN, NYNRIN, OAF, OAS1, OBSCN, OBSL1, OCIAD2, OCLN, ODC1, OGFOD3, OGFRL1, OGN, OLFM1, OLFM4, OLFML2A, OLFML2B, OLFML3, OLR1, ONECUT1, ONECUT2, OPN3, OR8D4, ORMDL3, OSBP, OSBPL8, OSCAR, OSM, OST4, OSTF1, OTULINL, OVOL2, P3H1, P4HA1, P4HA2, P4HB, P4HTM, PABPC1L, PABPC4, PACRG, PACSIN2, PACSIN3, PADI1, PADI2, PAIP2B, PAK3, PALLD, PALM, PALM3, PAM, PAMR1, PAQR8, PARD3, PARD6A, PARP10, PARVG, PATJ, PBLD, PBX1, PCBD1, PCDH1, PCDH17, PCDH7, PCGF2, PCK2, PCMTD1, PCOLCE2, PCSK5, PCSK6, PDCD4, PDE3A, PDE4B, PDE4D, PDGFA, PDGFC, PDGFD, PDHA1, PDIA2, PDK2, PDK4, PDLIM2, PDLIM3, PDLIM4, PDLIM5, PDLIM7, PDXK, PDZD8, PEA15, PEAR1, PEDS1, PEG10, PELI1, PELI2, PELO, PEMT, PER3, PEX11A, PFKP, PGC, PGCKA1, PGD, PGF, PGGHG, PGK1, PGM1, PGM2L1, PGPEP1, PHB2, PHF3, PHGDH, PHGR1, PHLDA2, PHLPP1, PHPT1, PHTF2, PHYHD1, PHYHIP, PHYHIPL, PIAS4, PICALM, PID1, PIGR, PIK3C2G, PIK3CG, PIK3R3, PIM1, PITPNM2, PITX1, PKDCC, PKHD1, PKIB, PKN2, PKP3, PKP4, PLA1A, PLA2G15, PLA2G1B, PLA2G2F, PLA2G4B, PLA2R1, PLAU, PLAUR, PLBD1, PLCB2, PLD3, PLEC, PLEK, PLEKHB1, PLEKHH3, PLEKHO1, PLIN5, PLK2, PLK3, PLLP, PLN, PLOD2, PLPP3, PLPP4, PLS3, PLSCR4, PLVAP, PLXDC2, PLXNA1, PLXNA2, PLXNA3, PLXNB1, PLXNC1, PM20D1, PM20D2, PMEPA1, PML, PMP22, PNCK, PNLIP, PNLIPRP1, PNPLA3, PNPLA4, PNPLA6, PNPLA7, PODXL, POF1B, POLDIP2, POLR1D, POSTN, PPARD, PPARGC1A, PPFIBP1, PPIB, PPP1R12A, PPP1R13B, PPP1R14A, PPP1R14C, PPP1R14D, PPP1R15A, PPP1R18, PPP1R1A, PPP1R1B, PPP1R3B, PPP1R9A, PPP2R1B, PPP2R2D, PPP6R1, PPT1, PRAM1, PRAP1, PRDM1, PRDM5, PRDX4, PRELP, PREX1, PRKACB, PRKAR2B, PRKCSH, PROM2, PRPS2, PRR13, PRR15L, PRRX1, PRSS1, PRSS16, PRSS22, PRSS23, PRSS51, PRXL2A, PSAP, PSAPL1, PSEN2, PSMB7, PSMC4, PSMD6, PTAFR, PTCH1, PTF1A, PTGDS, PTGIS, PTGR3, PTGS1, PTGS2, PTK2, PTK6, PTK7, PTP4A3, PTPN1, PTPN12, PTPN22, PTPN3, PTPRC, PTPRH, PTPRN2, PTPRO, PTPRR, PTPRS, PTTG1IP, PWWP2B, PXDC1, PXDN, PXMP2, PYCARD, PYGL, QDPR, QKI, QPCT, QPRT, QTRT1, R3HCC1, RAB11FIP1, RAB17, RAB26, RAB31, RAB32, RAB34, RAB3B, RAB3C, RAB3D, RAB3IP, RAB4A, RAB5IF, RAC2, RACK1, RAI14, RAMP1, RAMP2, RAMP3, RAP1GAP, RAP1GAP2, RAP2A, RAPGEF5, RAPGEFL1, RAPH1, RARA, RARRES1, RARRES2, RASAL1, RASD1, RASEF, RASGEF1B, RASL10B, RASSF2, RASSF6, RBP1, RBPJL, RBPMS, RCN3, RCOR3, RDH10, REEP3, REEP6, REG1A, REG1B, RELT, RENBP, RERG, RETN, REXO5, RFC1, RFLNA, RFLNB, RFTN1, RFX2, RGCC, RGL3, RGN, RGS1, RGS16, RGS19, RGS5, RHBDL2, RHOB, RHOBTB3, RHOF, RHPN2, RIC3, RIN3, RIPK4, RIT1, RNASE1, RNASE4, RNASET2, RND3, RNF128, RNF145, RNF149, RNF19B, RNPC3, ROBO4, RORC, RPH3AL, RRAD, RRAS, RTN4, RUNX1, RUSF1, S100A10, S100A11, S100A16, S100A4, S100A6, S100A8, S100A9, S100P, S1PR1, SACK1E, SAMD9L, SAMHD1, SAMSN1, SAT1, SAT2, SATB1, SBNO2, SCAMP5, SCARB1, SCD, SCD5, SCGN, SCLY, SCN5A, SCN7A, SCN9A, SCO2, SCRN2, SCT, SCTR, SDCBP, SDK1, SDR16C5, SDS, SEC11C, SEC14L2, SEC16B, SEC23A, SEC63, SECISBP2, SEL1L, SELENBP1, SELENOF, SELENOP, SELPLG, SEMA3B, SEMA3C, SEMA3F, SEMA6A, SEMA7A, SEPTIN11, SERAC1, SERINC2, SERP1, SERPINA1, SERPINA3, SERPINA4, SERPINA6, SERPINB9, SERPINE1, SERPING1, SERPINI2, SERTAD1, SERTAD3, SFRP1, SFRP2, SFRP4, SFRP5, SFTA2, SFXN4, SGCE, SGMS2, SGSM3, SH2D4A, SH3BP4, SH3GLB2, SH3PXD2A, SH3RF2, SH3YL1, SHANK2, SHANK3, SHB, SHC2, SHMT2, SIGLEC1, SIGLEC10, SIGMAR1, SIL1, SIRPA, SIRPB2, SKAP2, SKIL, SLA, SLAMF8, SLC11A1, SLC11A2, SLC12A8, SLC15A3, SLC16A12, SLC16A3, SLC17A4, SLC17A9, SLC1A2, SLC1A4, SLC20A1, SLC22A31, SLC25A10, SLC25A15, SLC25A19, SLC25A22, SLC25A27, SLC25A28, SLC25A30, SLC26A9, SLC2A1, SLC2A11, SLC2A3, SLC2A4RG, SLC30A2, SLC30A8, SLC33A1, SLC34A2, SLC37A2, SLC37A4, SLC38A1, SLC38A11, SLC38A3, SLC38A5, SLC39A14, SLC39A4, SLC39A5, SLC39A8, SLC3A1, SLC40A1, SLC41A1, SLC43A1, SLC44A1, SLC44A3, SLC44A4, SLC46A3, SLC4A4, SLC5A3, SLC66A3, SLC6A14, SLC6A20, SLC6A9, SLC7A2, SLC8A1, SLC8A2, SLC9A3, SLCO2B1, SLPI, SLURP2, SMAD4, SMAD7, SMARCC1, SMARCD2, SMDT1, SMIM19, SMIM24, SMIM26, SMIM3, SMOC2, SND1, SNRK, SNX10, SNX20, SNX9, SOD2, SOD3, SORBS1, SORBS2, SORL1, SOX6, SPARC, SPATA6L, SPATS2L, SPEG, SPHK1, SPI1, SPIB, SPINK1, SPINK4, SPINT1, SPIRE2, SPN, SPNS2, SPOCD1, SPON1, SPON2, SPP1, SPPL2B, SPR, SPRED1, SPRR3, SPRY1, SPSB1, SPSB3, SPX, SQLE, SRD5A3, SRF, SRGN, SRPRA, SRPX, SRPX2, SSH1, SSR2, SSR4, ST14, ST6GALNAC2, STARD10, STARD13, STC1, STC2, STING1, STK10, STK17B, STK32A, STK33, STMN2, STOM, STRA6, STRBP, STX11, STX17, STX4, STX6, STX7, STXBP6, SUCLG1, SUCO, SULF1, SULF2, SULT2B1, SUMF2, SURF1, SURF2, SUSD4, SUSD6, SYBU, SYCN, SYK, SYNC, SYNE1, SYNE2, SYNGR1, SYNPO2, SYT11, SYT8, SYTL1, SYTL2, SYTL5, SZRD1, TADA2B, TAGAP, TAGLN, TAGLN2, TANC2, TBC1D1, TBC1D10A, TBC1D2, TBC1D30, TBC1D3I, TBC1D3L, TBX2, TBXAS1, TC2N, TCEA3, TCF21, TCIM, TCIRG1, TCN1, TDRP, TEAD3, TEAD4, TEF, TENM3, TENM4, TENT5C, TESC, TEX264, TFAP4, TFEC, TFF1, TFF2, TFF3, TFPI2, TFPT, TFRC, TGFB1, TGFB1I1, TGFBI, TGFBR1, TGFBR2, TGFBR3, THBD, THBS1, THBS2, THBS4, THEMIS2, THNSL2, THSD7A, THSD7B, THY1, TIMP1, TIMP2, TIMP3, TINAGL1, TIPE3, TJP1, TKT, TLCD4, TLE2, TLN1, TLR2, TLR4, TM4SF18, TM4SF19, TM4SF20, TM4SF4, TM6SF1, TM7SF3, TMC6, TMCC3, TMCO6, TMED1, TMED10, TMED6, TMEM139, TMEM150B, TMEM165, TMEM167A, TMEM192, TMEM200A, TMEM205, TMEM220, TMEM238, TMEM245, TMEM25, TMEM255B, TMEM258, TMEM45A, TMEM45B, TMEM52, TMEM63A, TMEM9, TMEM97, TMEM98, TMOD1, TMPRSS3, TMPRSS4, TNC, TNFAIP2, TNFAIP3, TNFAIP6, TNFRSF11B, TNFRSF1B, TNFRSF21, TNFRSF6B, TNFSF12, TNFSF13, TNFSF14, TNFSF18, TNIK, TNKS2, TNS2, TNXB, TOLLIP, TOM1, TOM1L1, TP53INP1, TP53INP2, TPD52L1, TPGS2, TPM2, TPM4, TPPP3, TPRG1, TPRN, TRAK1, TRAP1, TREM1, TREM2, TRHDE, TRIB1, TRIM29, TRIM31, TRIM4, TRIM50, TRIM54, TRIP11, TRO, TRPM2, TRPM4, TRPV2, TRPV6, TSC22D1, TSC22D3, TSPAN1, TSPAN11, TSPAN13, TSPAN2, TSPAN3, TSPAN33, TSPAN7, TSPO, TSPOAP1, TSTD1, TTR, TTYH1, TTYH3, TUBA1B, TUBB6, TUFM, TUSC3, TWSG1, TXN2, TYMP, TYROBP, UACA, UBASH3B, UBD, UBE2E2, UBE2R2, UCHL1, UCP2, UFL1, UMAD1, UNC13D, UNC5B, UNC5CL, UPP1, UQCRB, USH1C, USP2, VASH1, VASP, VAV1, VAV2, VAV3, VCAM1, VCAN, VCL, VDR, VEGFA, VEPH1, VGLL3, VIM, VLDLR, VNN1, VPS13D, VSIG1, VSIG2, VSIG4, VTN, VWA1, VWA2, VWF, WDR1, WDR6, WDR83OS, WDR91, WDTC1, WEE1, WFDC3, WIPF1, WLS, WNT2, WNT5A, WNT7A, WWC1, WWP1, XAF1, XBP1, XDH, XKR9, XPNPEP1, XYLT1, YPEL5, YWHAG, YWHAH, ZBTB16, ZBTB20, ZC3H12A, ZCCHC7, ZDHHC2, ZEB2, ZFAND1, ZFHX4, ZFP36, ZG16B, ZHX2, ZKSCAN1, ZMYND11, ZMYND8, ZNF189, ZNF219, ZNF22, ZNF267, ZNF280D, ZNF281, ZNF32, ZNF385A, ZNF444, ZNF460, ZNF467, ZNF469, ZNF483, ZNF496, ZNF503, ZNF507, ZNF593, ZNF608, ZNF703, ZNF841, ZNF85, ZNF852, ZNF93, ZSCAN18, ZSWIM4, ZYX
